Source: Rummagene, which extracts columns of genes from supplementary tables. Genes are given as human symbols even where the study used another organism, and not in the table's order.

Genes (5): STK11, NKX2-1, RPE, KRAS, TP53
Column: fonc-12-1054845.nxml--MPA
Caption: Homolog B (RAD51B), 1 drug). The interaction between drug and gene is depicted in **Table 3**  The targetable mutations and possible drugs in MPAALKATMBRAFBRCA2CDKN2AEGFRKRASRAD51B

Genes (5): PRR4, KRAS, NKX2-1, TP53, STK11
Column: fonc-12-1054845.nxml--LUAD
Caption: Homolog B (RAD51B), 1 drug). The interaction between drug and gene is depicted in **Table 3**  The targetable mutations and possible drugs in MPAALKATMBRAFBRCA2CDKN2AEGFRKRASRAD51B

Genes (12): COPS4, STMN1, RHPN2, DCDC1, EGFR, RBM10, RB1, KEAP1, PTEN, TP53, KRAS, SMAD4
Column: fonc-12-1054845.nxml--Unnamed_2
Caption: Homolog B (RAD51B), 1 drug). The interaction between drug and gene is depicted in **Table 3**  The targetable mutations and possible drugs in MPAALKATMBRAFBRCA2CDKN2AEGFRKRASRAD51B

Genes (19): EGFR, SETD2, RBM10, KEAP1, RHPN2, STK11, ERBB2, KCNA6, POTEE, TSHZ3, SLC34A2, TP53, EPRS1, APC, SMAD4, PTEN, KRAS, RB1, SCLT1
Column: fonc-12-1054845.nxml--Unnamed_3
Caption: Homolog B (RAD51B), 1 drug). The interaction between drug and gene is depicted in **Table 3**  The targetable mutations and possible drugs in MPAALKATMBRAFBRCA2CDKN2AEGFRKRASRAD51B

Genes (8): CDKN2A, RAD51B, EGFR, BRCA2, ALK, KRAS, BRAF, ATM
Column: fonc-12-1054845.nxml--Gene
Caption: Homolog B (RAD51B), 1 drug). The interaction between drug and gene is depicted in **Table 3**  The targetable mutations and possible drugs in MPAALKATMBRAFBRCA2CDKN2AEGFRKRASRAD51B

Paper: PMC9798319
